Gene lists read by software from the paper's tables and supplementary files (Rummagene). Names were converted to human gene symbols, whatever the organism studied; row order is not kept.

Genes (6): CD274, GPX4, LDHB, METTL16, NSUN2, PCBP2
Column: v1.xml-Table_II-Non-histone

Paper: PMC13643419
